Paper: PMC2714995
Source: Rummagene, which extracts columns of genes from supplementary tables. Genes are given as human symbols even where the study used another organism, and not in the table's order.

Column: v2.xml-TABLE_1-Symbol
Genes (48): PRELID2 ANGPTL1 PDGFD GNLY COBLL1 HK2 SLC16A10 CPEB4 ATP8B4 TRHDE RHOQ TFRC ZNF69 CCL5 LGR5 IRS2 CHI3L1 VTN TLE4 ROR1 CHRDL2 ADM ATP1B3 JADE1 SLC38A5 TMPO AKIRIN1 MEIS1 PKD1L2 PHACTR2 HLA-G GNG11 CXCL6 TYRP1 SNAP25 ANKRD28 IGF1 ARID5B LIMCH1 CLIC6 VMO1 NR4A2 CYP2J2 STAU2 BNC2 OLFML3 RRAGD NR4A1

Column: v2.xml-TABLE_2-Symbol
Genes (17): PFKFB3 HAS1 MAP3K4 IL1A IER3 TREM1 TNF NAMPT BDKRB1 IL1B CXCL3 CXCL2 IL6 PF4V1 ARMCX4 TMEM38B CXCL1

Column: v2.xml-TABLE_3-Unnamed_0
Genes (15): IL1B HTR2B IL1A IRAK2 NFKBIA EGR1 ICAM1 IL6 CXCL8 TLR9 TNF HMOX1 CFB SLC20A1 TLR4
